Paper: PMC11817429
Source: Rummagene, which extracts columns of genes from supplementary tables. Genes are given as human symbols even where the study used another organism, and not in the table's order.

Column: ijms-26-01113.nxml-Table_1-Gene
Genes (5): BDNF, GAP43, GAPDH, NGF, NRN1
